Paper: PMC11437962
Gene lists read by software from the paper's tables and supplementary files (Rummagene). Names were converted to human gene symbols, whatever the organism studied; row order is not kept.

Column: 13048_2024_1518_MOESM1_ESM.xlsx-S1-Unnamed_1
Genes (71): ARHGAP15, B2M, BACH2, BLNK, BMP10, BMP2, BMP8A, BMPER, BTLA, CCL16, CCL17, CCL27, CCL5, CCL7, CCR5, CCRL2, CD1A, CD2, CD3G, CD4, CD40, CD83, CD8A, CLEC4C, CMA1, CXCL1, CXCL10, DDX4, ERI1, EVI2B, GIMAP6, GPR146, HFE, HHLA2, HLA-E, ICOS, IDO1, IFNA4, IFNA8, IFNG, IKZF1, IL10, IL12RB2, IL13, IL16, IL17RB, IL1RAPL2, IL1RN, IL20, IL2RG, IL3, IL36G, IL36RN, ITGA2, ITM2C, KLHL6, KLRC1, LAX1, NCF4, NDFIP2, PDCD1, PMCH, PRF1, SOCS2, STAT1, TNFRSF10A, TNFRSF18, TNFRSF4, TNFSF14, VSIR, VTCN1

Column: 13048_2024_1518_MOESM1_ESM.xlsx-S1-Unnamed_2
Genes (66): BANK1, CCL22, CCL3, CCL4, CCL5, CCR3, CD160, CD19, CD1E, CD226, CD244, CD274, CD38, CD58, CD68, CXCL11, CXCL13, CXCL14, CXCR3, DOCK2, ETV7, GZMA, HLA-A, HLA-B, HSD17B11, HSDL2, IFIT1, IFIT3, IFNA10, IFNA7, IFNK, IL15RA, IL17REL, IL18, IL18BP, IL1R1, IL2RB, IL34, IL37, IL3RA, IL7, KLRF1, LAG3, LAIR1, LAIR2, LAMP3, MFNG, MS4A2, MX1, NLRC3, PLA2G2D, PLAT, PLEK, PRKCB, PVRIG, SELP, SLAMF6, TBX21, TMPRSS6, TMT1A, TNFRSF13B, TNFRSF25, TPO, TRAF3, VSIR, ZBTB38

Column: 13048_2024_1518_MOESM1_ESM.xlsx-S1-Unnamed_3
Genes (66): AHR, BCL2L1, BLK, BMP4, BMP8B, CCL1, CCL28, CCL3L1, CCND1, CCR2, CCR9, CD160, CD209, CD27, CD274, CD3E, CD40, CD44, CD70, CD8B, CFHR1, CLEC5A, CTLA4, CTSC, CXCR4, CXCR5, EPOR, GIMAP5, GZMB, GZMK, HLA-C, HLA-DRB5, HMOX1, HTATIP2, IFIT2, IFNA2, IFNB1, IFNW1, IL12A, IL20RA, IL21R, IL22, ILF3, KDM6B, KSR1, LCK, LGALS9, MS4A1, NAB1, NFAT5, NOX1, PIK3CD, PRF1, RETNLB, SMAD2, TAP1, TGFB1, TGFB2, TGFBR1, TGFBR2, THEMIS2, TNFAIP2, TNFRSF21, TNFRSF8, TNFSF11, TPSAB1

Column: 13048_2024_1518_MOESM1_ESM.xlsx-S1-Unnamed_4
Genes (58): BMPR1B, BTLA, CCL13, CCL2, CCL20, CCL24, CD244, CD276, CD28, CSF1R, CXCL10, CXCL2, CXCL3, CXCL8, CXCR6, CYBB, FKBP1A, GIMAP4, GLYR1, GPR18, HAVCR2, HLA-DOA, HS3ST3B1, ICOSLG, IFIT2, IFIT3, IFITM3, IFNA5, IFNAR1, IFNG, IL10RB, IL17B, IL1R2, IL2, IL3RA, IL7R, ILDR2, LAPTM4B, LGMN, LPXN, MEGF9, PARVG, PDCD1LG2, PTPRC, RRAGB, SELPLG, SIT1, SLAMF1, SSH1, STAT4, TNFRSF19, TNFRSF9, TNFSF15, TNFSF18, TNFSF4, TRAF3IP3, XCL2, ZNF282

Column: 13048_2024_1518_MOESM1_ESM.xlsx-S1-Unnamed_5
Genes (56): ACSL4, BMP3, BMP6, BMP7, CADM1, CCL14, CD27, CD274, CD38, CD40LG, CD79A, CD86, CXCL13, FUCA1, GATA3, HLA-DPB1, HLA-DQB1, ICOS, IFFO1, IFNA1, IFNA21, IFNAR2, IL19, IL1B, IL21, IL22RA2, IL24, IL2RG, IL5, IRF7, ISG15, LAYN, MAGEH1, MNDA, MS4A6A, NECTIN3, PLAC8, PLAUR, SLAMF1, SPNS1, TARP, TBC1D10C, TFRC, TGFB1I1, TIGIT, TIRAP, TNFRSF12A, TNFRSF14, TNFRSF18, TNFRSF1B, TNFRSF4, TNFRSF9, TNFSF13, TNFSF13B, TNFSF14, XCL1

Column: 13048_2024_1518_MOESM1_ESM.xlsx-S1-Unnamed_6
Genes (56): AIM2, BTLA, BTNL2, CCL17, CCL18, CCL21, CCR2, CCR4, CCR8, CD48, CD52, CD79A, CD79B, CD80, CFH, CHRNA6, CTLA4, CX3CL1, CXCL9, F5, GPNMB, GPR171, HCST, HLA-DQB2, HLA-DRA, ICOS, IDO2, IFNA14, IFNGR1, IL12RB2, IL17F, IL18RAP, IL1A, IL1R1, IL1R2, IL1RAP, IL23R, IL26, IL31RA, IL33, IL6ST, ILF2, ILKAP, IRF8, ISG20, JAK1, MAL, NCKAP1L, NLRP12, OAS2, RNF145, TGFBR3, TIPE2, TNFRSF14, TNFSF14, TNFSF18

Column: 13048_2024_1518_MOESM1_ESM.xlsx-S1-Unnamed_7
Genes (54): ACP5, ARHGAP30, BATF, BMP15, BMP2K, BMP5, CCL8, CD247, CD276, CX3CR1, CXCL13, CXCL9, ENTPD1, FCRL1, FCRL3, GNLY, HAVCR2, HCLS1, HLA-DQA2, HS3ST2, IFNA16, IFNL1, IL11RA, IL12RB2, IL18R1, IL20RB, IL23A, IL26, IL27RA, IL2RA, IL4, IL7R, IL9R, LGALS9, LILRA4, LILRB1, LTA, MMP7, MX1, NETO2, P2RY8, PADI4, PDCD1LG2, PTGES, PTPRCAP, REL, SLAMF1, TGFBI, TIGIT, TNFAIP6, TNFSF15, VDR, VSIR, XCL2

Column: 13048_2024_1518_MOESM1_ESM.xlsx-S1-Unnamed_8
Genes (54): ADAT2, ARHGAP9, CASP1, CCL1, CCL11, CCL23, CCR10, CCR8, CD200R1, CD40, CHST7, CLEC2D, CORO1A, CSF2, CSF2RB, CXCR2, CXCR3, DOK2, EVI2B, FCRL3, GZMB, HLA-DQA1, ICAM1, IFNL2, IFNLR1, IL10RA, IL12B, IL15, IL16, IL1RAPL1, IL32, IL5RA, KLRD1, LAG3, LAX1, LCP2, LEPROT, LGMN, MX2, OAS3, PHEX, SASH3, SELL, SLC35F2, TBX21, TIGIT, TMIGD2, TNF, TNFAIP8, TNFRSF10B, TNFRSF12A, TNFRSF18, TNFSF10, TNFSF18

Column: 13048_2024_1518_MOESM1_ESM.xlsx-S1-Unnamed_9
Genes (53): ADPRH, ARHGAP25, BMP1, CCL22, CD2, CD28, CD3D, CD44, CD6, CD70, CHST2, CSF2RB, CXCR6, DOCK11, GCNT1, HLA-A, HLA-F, HVCN1, IFNA17, IFNE, IFNG, IL17RA, IL21R, IL27, IL33R, IL36A, IL4I1, IL4R, IL6, ILDR1, IRF4, ITK, LAIR1, MMP9, MX2, PLD4, RSAD2, SCARB1, SSTR3, TGFA, THADA, TNFRSF10C, TNFRSF10D, TNFRSF11A, TNFRSF25, TNFRSF4, TNFRSF8, TNFSF12, TNFSF4, TNFSF8, TNFSF9, TRANK1, VAMP5

Column: 13048_2024_1518_MOESM1_ESM.xlsx-S1-Unnamed_10
Genes (53): AHCYL1, CCL3L3, CCL5, CCR1, CCR6, CD14, CD177, CD200, CD27, CD48, CD53, CSF2, CSF3, CSF3R, CTLA4, CXCL5, CXCL9, EPO, HLA-DMA, HLA-G, IFNGR2, IL10RA, IL12A, IL12RB1, IL22RA1, IL33, IL36B, IL36R, IL6R, ILK, KLRK1, LAT, MZB1, PAG1, PPARG, PRKCQ, PTCRA, PTPRJ, RALGPS2, STAT4, TCL1A, TIGIT, TM4SF19, TMEM184C, TNFAIP3, TNFRSF13C, TNFRSF18, TNFRSF4, TNFRSF6B, TNFSF10, TNFSF14, TNFSF8, TNFSF9

Column: 13048_2024_1518_MOESM1_ESM.xlsx-S1-Unnamed_11
Genes (48): ADORA2A, ANKRD10, ANXA1, BMPR1A, BMPR2, BST2, CCL25, CCL26, CCL4L1, CCR7, CD8A, CSF1, CXCL12, CXCL6, CYBB, FCRL5, GIMAP7, GPSM3, GRSF1, HLA-DMB, HLA-DOB, ICOSLG, IKZF2, IL11, IL12B, IL13RA2, IL17RC, IL17RD, IL1RN, IL38, LY75, NFE2L3, NRP1, PAX5, PLA2G2A, RIPOR2, SELL, SH2D1A, TGFB3, TGFBRAP1, TNFRSF17, TNFRSF1A, TNFRSF25, TNFRSF8, TNFSF12-TNFSF13, TNFSF9, TRAT1, XCL1

Column: 13048_2024_1518_MOESM1_ESM.xlsx-S1-Unnamed_12
Genes (45): ACAP1, CCL15, CCR7, CD274, CD40LG, CD86, CSF1, CSF2RA, CSF2RB, CST7, CXCL10, CXCL16, CXCL17, CXCR1, CXCR5, FYB1, HACL2, HLA-DPA1, HLA-DRB1, IFIT1, IFNA13, IFNL3, IL13RA1, IL17C, IL17D, IL17RE, IL25, INPP5D, IRF1, ITGA4, KIR3DL1, LIMA1, LY9, MPEG1, NOCT, NPTN, OAS1, SIRPG, STK10, TIPE1, TIPE3, TLR2, TNFAIP1, TNFRSF11B, TNFRSF9
